Paper: PMC9356732
Source: Rummagene, which extracts columns of genes from supplementary tables. Genes are given as human symbols even where the study used another organism, and not in the table's order.

Column: msac160_supplementary_data.docx-0-Gene_ID
Caption: (interferon-induced transmembrane protein 3 [IFITM3] and β-defensins) that have been studied in mallards previously (**supplementary table S1, Supplementary Material**)  Click here for additional data file
Genes (100): MAPK12, IRF5, IFNAR2, MAP2K4, IFNG, TLR4, IL12A, TAB2, STAT1, LBP, MAPK11, TICAM1, MAPK8, IKBKB, PIK3CB, PIK3R3, LITAF, IRAK4, CTSK, NLRX1, MAP3K8, AKT2, MYD88, MAP2K7, TNFRSF6B, PIK3R1, NFKBIA, TLR5, DHX58, JAK1, TLR3, CHUK, TBK1, CASP8, IKBKE, TLR7, IL18, JAK2, MAPK1, MAP2K1, IFNGR2, TIRAP, NFKB1, IFIH1, MAP2K6, CCL4, SPP1, MAVS, CCL5, PML, IFNAR1, RIGI, RIPK1, PIK3R5, RSAD2, PIK3CA, CD40, MAPK9, LY96, TYK2, NLRP12, CD86, TRAF6, MAPK14, TAB1, IFNGR1, CD80, CASP1, TRAF2, IRAK1BP1, AZI2, TANK, AKT1, MAPK13, IFNA1, CD14, CCL19, TRAF3, PIK3CD, SOCS3, IL6, TOLLIP, TLR2, TRADD, CASP10, AKT3, MAP2K2, MAP2K3, IRF7, IFITM3, PIK3R2, IL12B, RAC1, TRIM25, FOS, STING1, PIK3CG, MAPK10, MAP3K7, JUN

Column: msac160_supplementary_data.docx-2-Gene_ID
Genes (96): NLRX1, MAP2K3, PIK3CD, TANK, CD14, AKT2, CTSK, CASP10, CASP1, PIK3CA, TOLLIP, IL12A, PIK3R1, CD80, NFKBIA, LITAF, IFNG, SOCS3, TRIM25, NLRP12, PIK3R5, NFKB1, MAPK10, JUN, JAK2, PML, TRADD, SPP1, MAPK1, MAP2K1, FOS, TAB2, TLR5, PIK3R3, LY96, RIPK1, CCL19, MAPK14, TLR2, MAP3K7, JAK1, MAPK12, TYK2, RSAD2, MAPK11, AKT1, IKBKB, AKT3, IKBKE, TRAF6, TAB1, TLR3, IFIH1, TBK1, IFNA1, CHUK, MAP2K7, IRAK4, MAVS, TIRAP, AZI2, TRAF3, IRF7, TICAM1, CD86, LBP, CASP8, MAPK8, PIK3CG, IFITM3, IFNAR2, TNFRSF6B, PIK3R2, CD40, TLR7, IFNGR2, MAP2K4, IRF5, IFNAR1, IFNGR1, MAPK13, MAP3K8, IL18, DHX58, MAP2K6, IL12B, MAP2K2, TRAF2, TLR4, IL6, STING1, IRAK1BP1, RIGI, MAPK9, PIK3CB, RAC1

Column: msac160_supplementary_data.docx-4-Gene_ID
Genes (19): CCL5, CD14, IFNGR2, IFIH1, IRF5, MYD88, MAP3K7, IRAK1BP1, PIK3R3, PIK3R1, AKT1, IRAK4, AZI2, IKBKE, DHX58, NLRX1, IFNAR1, TYK2, MAP2K4

Column: msac160_supplementary_data.docx-5-GeneID; msac160_supplementary_data.docx-6-GeneID; msac160_supplementary_data.docx-7-GeneID; msac160_supplementary_data.docx-9-Gene; msac160_supplementary_data.docx-10-Gene_ID
Genes (87): CASP10, PIK3R1, CCL19, MAP2K2, MAP2K4, TLR5, TLR2, RSAD2, TLR3, IKBKB, IFNG, MAPK11, IKBKE, PIK3CG, TLR7, IFNGR1, PIK3R5, TAB1, MAPK1, MAP2K3, PML, AKT3, TIRAP, LY96, CTSK, TRAF2, CD80, IL18, MAPK10, TLR4, TBK1, MAPK14, STING1, MAP2K6, IRAK4, MAPK8, AKT2, RIPK1, TRIM25, MAP3K8, CASP8, IRAK1BP1, TRADD, NFKB1, PIK3R3, TAB2, CD86, IFITM3, NFKBIA, JAK1, PIK3CB, SPP1, IFNA1, IFNGR2, JAK2, CHUK, TYK2, IL12A, IRF5, RIGI, IFIH1, MAPK12, TICAM1, TNFRSF6B, PIK3CD, TOLLIP, CD40, MAPK13, RAC1, MAP2K1, MAP3K7, CASP1, IL6, PIK3R2, LBP, MAPK9, IFNAR1, TANK, TRAF6, IFNAR2, AZI2, IL12B, NLRP12, AKT1, LITAF, TRAF3, MAVS

Column: msac160_supplementary_data.docx-8-Gene_name
Genes (89): MAP2K2, IL18, SPP1, RIPK1, AKT1, IL12B, IRAK1BP1, RAC1, JUN, MAPK11, JAK1, CASP1, TOLLIP, TLR7, PIK3R5, TRADD, JAK2, IFNGR1, IL12A, IFNGR2, IFITM3, TNFRSF6B, MAPK8, MAP3K8, NFKBIA, MAPK10, IKBKB, TBK1, PIK3CB, CCL19, IFNA1, NLRP12, TRAF3, CASP8, IRF7, FOS, IRF5, NFKB1, PIK3R1, TRAF2, TLR2, TLR3, LITAF, AZI2, TAB1, CHUK, TANK, TLR4, TRAF6, IRAK4, TICAM1, MAP2K6, LY96, TYK2, MAPK9, STING1, LBP, MAPK13, TAB2, TLR5, PIK3R2, PIK3R3, AKT3, CD80, PIK3CD, TRIM25, CASP10, RSAD2, CD40, CTSK, IL6, IFNAR1, IKBKE, PML, MAPK12, MAP2K3, MAP3K7, MAP2K4, MAVS, MAP2K1, SOCS3, IFNG, MAPK14, TIRAP, PIK3CG, AKT2, IFNAR2, MAPK1, CD86

Column: msac160_supplementary_data.docx-13-Gene_ID; msac160_supplementary_data.docx-14-Gene_ID
Genes (78): MAP2K3, IRF7, TAB2, IFNGR1, RAC1, LBP, MAP2K6, NFKB1, SPP1, AKT3, SOCS3, NFKBIA, LITAF, NLRP12, CASP1, CD80, MAP2K2, IFNG, IL18, TICAM1, PIK3CD, CD40, TAB1, MAPK11, TLR5, IFNA1, AKT2, MAPK13, TRAF3, PIK3CG, IL6, TRAF6, IL12B, CTSK, JAK1, MAPK12, MAPK1, PIK3R2, TIRAP, TLR7, TANK, IFNAR2, RIPK1, CCL19, MAPK8, LY96, TRIM25, IKBKB, RSAD2, STING1, TRAF2, PIK3R5, CASP8, TLR3, MAPK10, TBK1, RIGI, MAP3K8, JAK2, MAP2K1, IL12A, IFITM3, JUN, PML, TNFRSF6B, MAPK9, TLR4, TOLLIP, TRADD, FOS, MAPK14, PIK3CB, IRF5, CASP10, CD86, MAVS, CHUK, TLR2

Column: msac160_supplementary_data.docx-15-Gene_ID
Genes (82): MYD88, RIGI, TAB1, IFNG, CASP8, CASP1, CHUK, MAVS, LBP, TIRAP, TLR5, IRF5, IL18, MAPK14, TANK, MAPK1, IRF7, LITAF, MAPK8, AKT2, MAP2K1, NFKBIA, LY96, CCL4, MAP2K6, MAPK10, PIK3CB, IKBKB, IL12B, TBK1, PIK3CD, TLR3, IFNAR2, PIK3CG, FOS, NFKB1, TAB2, CD86, PIK3R2, TRIM25, CD40, JAK2, SPP1, IFNA1, MAP2K3, CTSK, TNFRSF6B, IL6, TOLLIP, IFITM3, MAP3K8, MAPK12, STAT1, TLR7, TRAF3, IFNGR1, TLR2, IL12A, MAP2K2, TRAF6, CCL5, MAPK9, CCL19, SOCS3, TICAM1, JUN, NLRP12, TRADD, TRAF2, CD80, CASP10, JAK1, MAPK13, RIPK1, PML, PIK3R5, MAPK11, RAC1, RSAD2, AKT3, STING1, TLR4

Column: msac160_supplementary_data.docx-16-Gene_ID
Genes (32): IL12A, PIK3R2, RIGI, RIPK1, IRF5, TLR7, TIRAP, PML, CD86, LBP, TRIM25, TAB2, AKT3, CD40, TRAF6, TLR2, MAP3K8, RSAD2, IFNGR1, TLR4, NLRP12, CASP1, IFITM3, MAVS, LY96, TLR5, NFKB1, JAK2, IRF7, PIK3R5, IFNAR2, TICAM1

Column: msac160_supplementary_data.docx-17-1
Genes (79): IL18, TRAF3, IFNA1, PIK3CD, TANK, IL12A, MAP3K7, LITAF, NFKB1, TRADD, MAP2K1, TICAM1, IFNAR1, LBP, SPP1, MAPK10, CTSK, TRIM25, PIK3CG, TRAF2, TAB1, MAPK13, IFNGR2, MAP2K3, IFNAR2, PIK3R3, TLR3, IRAK4, AZI2, MAPK14, IL6, MAP2K6, MAPK12, TLR7, CD86, PIK3R5, MAPK11, TLR5, TOLLIP, MAPK9, MAP3K8, TAB2, IRAK1BP1, RAC1, RSAD2, AKT1, TBK1, IFIH1, CASP10, IFNG, NFKBIA, RIGI, TLR2, JAK2, CASP8, PIK3R1, PIK3CB, IKBKE, CASP1, MAP2K4, TNFRSF6B, CD40, MAPK8, MAP2K2, IKBKB, TLR4, STING1, MAPK1, IL12B, CD80, AKT3, TRAF6, TIRAP, LY96, RIPK1, IFNGR1, JAK1, CHUK, NLRP12

Column: msac160_supplementary_data.docx-20-Gene_name
Genes (11): IL18, TOLLIP, NFKB1, IKBKE, MAPK10, PIK3R1, IFNAR2, MAP2K6, LITAF, RIPK1, IRAK1BP1

Column: msac160_supplementary_data.docx-21-Gene_name
Genes (22): RIGI, NFKB1, TRAF3, IRAK1BP1, MAPK11, PIK3R5, MAP3K8, TBK1, IL12A, PIK3R1, IFIH1, STAT1, MAPK9, PIK3CG, CD80, TOLLIP, MAPK8, IKBKE, MAPK10, IL18, LITAF, AKT3

Column: msac160_supplementary_data.docx-23-Gene_ID
Genes (11): DHX58, MYD88, PIK3R2, TYK2, PIK3R3, CD40, CCL19, PML, IRF5, IRAK4, AKT2

Column: msac160_supplementary_data.docx-25-Gene_ID
Genes (22): CASP1, STING1, MAVS, CD40, IL6, LBP, PIK3R2, CCL19, PML, CTSK, AKT2, TRIM25, IFITM3, TNFRSF6B, JUN, CCL5, DHX58, TIRAP, IRF5, CD14, MYD88, FOS

Column: msac160_supplementary_data.docx-26-Gene_ID
Genes (19): IFITM3, CCL5, AKT2, IRF7, TIRAP, CCL19, STING1, FOS, JUN, TNFRSF6B, PML, MAVS, TRIM25, SOCS3, MYD88, IRF5, NLRX1, PIK3R2, DHX58
